Gene lists read by software from the paper's tables and supplementary files (Rummagene). Names were converted to human gene symbols, whatever the organism studied; row order is not kept.

Genes (19): VCP, ACTC1, UBAC2, ACTBL2, KCNG1, MLF2, DNAJB2, HSPA1A, SARAF, VDAC1, HSPA8, DNAJB12, UBA52, APOA1, CANX, DNAJB6, ERLIN2, PDE12, HSPA9
Column: JCB_201910185.nxml--Unnamed_0
Caption: cells over WT cells. Three proteins, MLF2, emerin, and DNAJB2, satisfied those criteria (see **Table 1**)  List of proteins identified by MS after subcellular fractionation and K48-Ub immunoprecipitation using NEs as starting materialProtein nameUBA52ACTC1HSPA1AMLF2HSPA8VCPEmerinUBAC2DNAJB2DNAJB6ERLIN2ACTBL2SARAFVDAC1APOA1HSPA9CANXDNAJB12PDE12KCNG1

Paper: PMC7265317
